Paper: PMC4047198
Gene lists read by software from the paper's tables and supplementary files (Rummagene). Names were converted to human gene symbols, whatever the organism studied; row order is not kept.

Column: NIHMS549977-supplement-3.xlsx-Sheet1-Supplementary_Table_2_DNA_repair_genes_interrogated_by_array_Comparative_Genomic_Hybridization_1
Caption: array, NimbleGen, Madison, WI to interrogate copy number alterations of 170 DNA repair genes (**Supplementary Table 2**)
Genes (166): PER1 PALB2 BRCA2 BLM OGG1 NTHL1 RPA4 H2AX XRCC5 PRKDC TDG RPA2 LIG1 BRIP1 RAD54B FANCB POLN BRCA1 SMUG1 FANCM CCNE1 PMS1 HUS1 DCLRE1A RAD18 LIG4 MLH3 PNKP EXO1 DDB2 FANCE POLL EME2 MSH6 NEIL1 HELQ APEX1 ATR MAD2L2 ERCC8 XRCC1 MAD2L1 ZW10 FAAP24 NBN RFC1 PCNA DMC1 FANCL POLI DCLRE1C UBE2N UBE2B POLK FEN1 RBBP8 RAD51 ERCC3 CDK7 RRM2B FANCI DCLRE1B FANCD2 CHEK2 MUTYH ZWILCH APC ERCC5 REV1 POLM PARP2 PARP1 FANCG FANCC UBE2A RAD51B ERCC4 RECQL5 AURKA XRCC3 ERCC1 GEN1 RAD23A WRN LIG3 EME1 CCNH DUT ATM REV3L POLB RAD1 MMS19 RAD51D RECQL4 RECQL XPC POLQ APEX2 NABP2 RPA3 PARP4 NEIL2 RAD9A TP53 MSH2 POLD1 RAD52 CETN2 TDP2 APTX POLH XAB2 MRE11 POLE RDM1 XRCC2 PMS2 MBD4 GTF2H4 ALKBH2 NUDT1 XPA MSH4 RAD50 RPA1 ATRIP NEIL3 KNTC1 FANCA TP73 MSH5 ERCC2 ALKBH3 DDB1 CHEK1 CHAF1A RAD51C MGMT GTF2H3 XRCC6 MUS81 TREX2 UBE2V2 BUB1B XRCC4 RAD17 GTF2H1 PARP3 FBXW7 SPO11 CLK2 MLH1 TP53BP1 BUB1 TDP1 MDC1 GTF2H2 MPG RAD23B MSH3 RAD54L ERCC6 GTF2H5 FANCF MNAT1

Column: NIHMS549977-supplement-4.xls-Sheet1-Supplementary_Table_3_List_of_genes_sequenced_in_t-AML_patients
Caption: non-homologous end-joining, 2 DNA polymerases, and 7 additional regulators of DNA repair.(see Supplementary Methods) (**Supplementary Table 3**)
Genes (36): RAD51 NHEJ1 BRCA2 TP53 RAD54B PRKDC RBBP8 DCLRE1C RAD51B EME2 POLM DMC1 RAD54L XRCC6 GEN1 MDC1 XRCC3 RAD51C MUS81 H2AX MRE11 LIG4 BRCA1 XRCC5 ATR RAD51D TP53BP1 POLL XRCC2 EME1 EXO1 NBN ATM RAD50 RAD52 XRCC4

Column: NIHMS549977-supplement-7.xlsx-Sheet1-Supplementary_Table_6_Human_genes_upregulated_by_MYC1
Caption: γH2AX responders using gene set enrichment analysis (GSEA) (FDR q-value= 0.06; FWER p-value<0.001)(Figure 6, **Supplementary Table 6**)
Genes (284): GPI RPL3 SRPK1 TBL3 SNRPB DBI GART HSPA1A SNRPD3 RPS24 APEX1 EIF4A3 WDR3 FGFR3 GREM1 BIRC3 ATP1B3 AIMP2 RPIA GAPDH CKS2 RPS20 DDX5 CCT3 PPAT IMPDH2 MEST NMI FKBP4 RPL13 PPID MAT2A RPL9 PELP1 PA2G4 IMPA2 SLC20A1 H2AZ1 SCARB1 HSPA9 POLD2 UCK2 RPL5 SRM UBE2C RRP1 MXI1 G0S2 EIF4A1 IMP4 METAP2 EXOSC8 FASN EIF4B PEMT RPL10 PCNA RRP15 CDK11B AKAP1 NOLC1 PDCD11 RAB9A HLCS EIF3B THRA PHB1 NAP1L1 SRSF7 HDGF EEF2 PSMB1 CSTB SRSF2 HNRNPA2B1 HERC5 TRAP1 CDK4 ABCE1 EIF3C PRDX4 ADAM9 DCUN1D4 TYMS GTPBP4 AUH EPHA2 RRS1 FXN RPS13 POLR1A UMPS E2F1 LDHB TARBP1 MSH2 SRSF1 UTP18 TRIP6 PDIA3 RPS5 LRP8 ATR RCC1 RFC4 VRK1 PDIA5 PUM3 PYCR1 RPS17 EPRS1 WDR12 CDH4 BAX CCKBR CDC25C SLC16A1 CDCA7 PSMG1 PREP CBX3 ABL1 LDHA PAICS CUL1 AK3 DDX18 CCND2 HSPD1 HBEGF YWHAE RPL32 YBX3 EIF3A ZNF239 CTPS1 RPS16 KAT2B PRPS2 SLC25A3 DDX50 MCM4 CCT5 POLR2H CTSC VARS2 MYBBP1A DHODH SLC39A6 HCLS1 TMEM97 ODC1 BLMH TP53 EXOSC5 SURF6 RPF1 EVPL PIAS1 BRCA1 IARS1 NUCLEOLIN IL33R CYP51A1 EMG1 HNRNPD PTMA MRTO4 NRP2 PES1 RRP9 HSPA4 NUP155 FABP1 BCAT1 RSL1D1 CCNB1 TOP1 TXNL4A C1QBP ENO1 TK1 GNL2 CDC25A SMN1 DDX21 NOP56 HSPH1 RPL19 MNT TXNRD1 SHMT1 EIF4E POLR2F DHFR MGST1 BCL11B TERT SNRPD2 NOP16 DDX10 MTHFD2 NR2F1 CAD PFKM EIF2S1 HSP90AB1 EXOSC7 DKC1 NOAZFP CTNNA2 PPIA IMPDH1 NAMPT TXN IKBKE RPS6KA2 EBNA1BP2 NIFK EFTUD2 DSC3 DNAJB1 RRP1B GAR1 NOL10 METTL1 NOP58 RPS11 NPM1 MTHFD1 FOSL1 GGH RPS19 DCAF13 DDX54 RPL27A GRSF1 GNL3 SLC7A5 AGAP2 UXT RUVBL2 IREB2 FBL MMP16 EIF4G1 CLNS1A DUSP2 HSPA8 EIF5A LTA4H AHCY BOP1 WDR43 SLC39A14 HLA-DRB5 CXCL12 PIM2 PPIF RPL27 RPL26 CEBPZ SPINK5 GCSH WDR74 UCHL1 DHX40 EI24 NUTF2 FGF3 RIOX2 RPL22 GPD1L HSPE1 RFC2 NME1 NBN CCND3 EPHB2 PIM1 HNRNPA1 PTEN TFDP1 ACSL1
